Paper: PMC3660009
Source: Rummagene, which extracts columns of genes from supplementary tables. Genes are given as human symbols even where the study used another organism, and not in the table's order.

Column: v1.xml-Table_1-Protein
Genes (15): CMAS, DDX1, FAM50A, GTF2I, LIG1, MCM4, MCM7, MSH6, NRK, RBM25, RCC2, SCML2, SNU13, SSRP1, WIZ
